Paper: PMC9830153
Source: Rummagene, which extracts columns of genes from supplementary tables. Genes are given as human symbols even where the study used another organism, and not in the table's order.

Column: main.nxml--Human_1
Caption: with human knee OA are highlighted in gold on the volcano plot (Fig. 3B, **Table 2**)  MAGMA-identified aging mouse bone DEGs associated with human knee and hip OA using UK Biobank and arcOGEN GWAS results for pairwise comparison age groups of 2mo-2y (2y) and 2mo-2.5y (2.5y), and clusters 1, 4 and 8. Common genes in both gene sets are in boldGene IDADAP2ALDH1A2ARMCX4BTKCEP250COL27A1COL2A1CYP1A1EIF6PKP2RILPL1RILPL2SLC9A2SRRTENM3TSKUVPS37BWSCD2ATCAYBMP5BRSK1CFAP251COL11A1DNAH1ECM1FGFR3GLT8D1LMX1BLRFN4LRIG3MYO6PLEKHM1RGL1RUNX2SEMA3GSPTBN2TNCTRIM32
Genes (38): ADAP2 ALDH1A2 ARMCX4 ATCAY BMP5 BRSK1 BTK CEP250 CFAP251 COL11A1 COL27A1 COL2A1 CYP1A1 DNAH1 ECM1 EIF6 FGFR3 GLT8D1 LMX1B LRFN4 LRIG3 MYO6 PKP2 PLEKHM1 RGL1 RILPL1 RILPL2 RUNX2 SEMA3G SLC9A2 SPTBN2 SRR TENM3 TNC TRIM32 TSKU VPS37B WSCD2

Column: mmc6.xlsx-2mo-1y-Unnamed_4
Caption: and 6 genes in cluster 8 that are significantly enriched (Bonferroni adjusted-p < 0.05; **Supplemental Table S5**)  Supplemental Table S5Gene-based scores of enriched DEG gene sets for human OA at any sites GWAS
Genes (962): A2M ACOT12 ACSS1 ACTG2 ADAM12 ADAMTS12 ADAMTS14 ADAMTS17 ADAMTS2 ADAMTS3 ADAMTS4 ADAMTS5 ADAMTS7 ADAMTS9 ADARB2 ADGRA1 ADGRA2 ADGRA3 ADGRB1 ADGRD1 ADGRG7 ADGRL1 ADGRL2 ADRB2 AEBP1 AFAP1 AKR1C3 ALAD ALAS2 ALDH1A3 ALDH1L2 ALDH2 ALDOB ALPL AMBN AMIGO3 ANGPTL4 ANKRD29 ANO1 ANO6 ANO7 ANTXR1 ANTXR2 ANXA8L1 AOC3 APBA2 APCDD1 APLN APLNR APLP1 AQP9 ARF4 ARFGAP1 ARFGEF3 ARFIP2 ARHGAP28 ARHGAP42 ARHGEF10 ARHGEF19 ARHGEF26 ARHGEF28 ARHGEF5 ARL4D ARMCX1 ARMCX2 ASB17 ASIC3 ASPG ATOSB ATP8B1 ATP8B2 AWAT1 B3GNT9 B4GALT2 BACE1 BAMBI BCAN BCAR1 BCAT1 BCL11B BDH2 BEST1 BET1 BFSP1 BGLAP BGN BICC1 BMP1 BOC BPGM BRINP1 BRINP3 BRSK1 C11orf24 C17orf58 C1QTNF1 C1QTNF3 C1QTNF6 C2CD4C CA1 CA12 CACNA1C CACNA1G CACNA1I CACNB3 CADPS2 CALCB CALCR CALU CAPN6 CARMIL1 CASK CBFB CBLN1 CCDC106 CCDC116 CCDC148 CCDC149 CCDC157 CCDC57 CCDC60 CCDC68 CCDC8 CCDC80 CCL5 CCN4 CCN5 CCNO CCR6 CD101 CD109 CD2 CD274 CD276 CD300LB CD3D CD3E CD3G CD4 CD6 CD8A CD8B CD93 CDH11 CDH2 CDK14 CDK15 CDKL1 CDKN1A CDO1 CDR2L CDS1 CEMIP CEMIP2 CERCAM CFAP69 CGNL1 CGREF1 CHAC2 CHN1 CHN2 CHPF CHST14 CHST2 CHST8 CIBAR1 CILK1 CKB CLEC11A CLEC14A CLEC7A CLGN CLIP2 CLIP3 CLMP CNN3 COL11A1 COL11A2 COL12A1 COL13A1 COL14A1 COL15A1 COL16A1 COL18A1 COL1A1 COL1A2 COL22A1 COL24A1 COL26A1 COL27A1 COL28A1 COL3A1 COL4A1 COL4A2 COL5A1 COL5A2 COL5A3 COL6A1 COL6A2 COL6A3 COL8A1 COPB2 CORO2B CPA6 CPZ CR2 CRABP2 CREB3L1 CREB3L2 CREB3L3 CRISPLD1 CRTAP CRYAA CSRNP3 CSRP2 CSTA CTHRC1 CTIF CTNND1 CTSK CTTNBP2NL CTXN1 CUL7 CXCL13 CXCR3 CXCR5 CXCR6 CYBRD1 CYP27B1 CYTL1 DAB2 DBN1 DCBLD1 DCBLD2 DCC DCHS1 DCLK1 DCN DCSTAMP DDIT3 DDR2 DDX25 DERL3 DHRS11 DISP1 DKK3 DLG4 DNAJB13 DNM1 DOCK1 DOCK3 DPYSL2 DPYSL3 DPYSL4 DUOXA1 DYNC1I1 E2F5 ECE2 ECM1 EDIL3 EDNRA EDNRB EEF1AKMT3 EFCC1 EFEMP1 EFEMP2 EFNA4 EFNA5 EFNB1 EFNB2 EFS EGFR EHF ELK3 EMID1 EMP1 ENPP3 ENTPD3 EOGT EPB41 EPB41L1 EPB41L2 EPCAM EPHA3 EPHB2 EPHX4 EPPIN EPS8 ETV4 ETV5 EXT1 EYA2 FAAH FABP5 FADS3 FAM114A1 FAM149A FAM167A FAM171A1 FAM171A2 FAM171B FAM3C FAM78B FAM81A FAP FARP2 FASLG FAT3 FBN1 FBN2 FBXL16 FBXL7 FCER1A FCER2 FECH FETUB FGD1 FGF23 FGFBP3 FGFR3 FIBIN FIGNL2 FJX1 FKBP10 FKBP11 FKBP14 FKBP7 FKBP9 FLNB FLRT2 FLRT3 FLVCR2 FN1 FN3K FNDC3B FNDC4 FOXA3 FOXP3 FOXS1 FRAS1 FRK FRMD6 FSCN1 FSTL1 FSTL4 FZD3 GABRA3 GABRB2 GABRB3 GADD45A GALNT5 GARNL3 GAS1 GASK1A GASK1B GATA2 GATA3 GDF15 GDF3 GFRA4 GGCX GIMAP1-GIMAP5 GIMAP7 GJA1 GJC1 GLI2 GLI3 GLIS2 GLRX5 GLT8D1 GNA14 GNAI1 GNB4 GNG4 GOLM2 GOLT1B GORAB GPC6 GPNMB GPR153 GPR173 GPR174 GPR50 GPRC5C GPX7 GPX8 GRAMD2A GRB10 GREM2 GRIK2 GRIN2C GRIN2D GRIN3A GRIN3B GRINA GSC GSG1L GXYLT2 GYS2 GZMH H3C8 HAPLN4 HBA1 HBA2 HBB HBQ1 HEATR9 HEG1 HEPACAM2 HEY1 HEYL HHIPL1 HLA-DMB HLA-DOA HMCN1 HOXB2 HOXB3 HOXB5 HOXC6 HOXD10 HPN HS2ST1 HSCB HTATIP2 HTRA1 HTRA3 HYKK IBSP IFFO2 IFI44 IFITM5 IFT122 IFT56 IGF1 IGF2BP2 IGFBP3 IGSF10 IKBIP IL1R1 INHBB INSC INSYN2B ISG20 ISLR ISLR2 ITGA10 ITGA11 ITGA9 ITGAV ITGB1 ITK ITM2A ITM2C IZUMO1R JCHAIN JKAMP KAZALD1 KAZN KCNAB3 KCNH1 KCNH2 KCNJ15 KCNK1 KCNK2 KCNMB4 KCNQ1 KCTD17 KDELR1 KDELR2 KDELR3 KERA KIAA1549 KIAA1614 KIF7 KIRREL1 KLHL13 KLK4 KLRB1 L3HYPDH LAMB1 LAX1 LCA5L LHFPL2 LHFPL6 LIFR LIPC LIX1L LMAN1 LMAN1L LOX LOXL2 LOXL3 LOXL4 LPAR3 LPP LRATD1 LRCH2 LRP1 LRP5 LRRC15 LRRC17 LRRC55 LRRC75B LTB LUM LURAP1L LUZP1 LYPLAL1 MACROH2A2 MAGED1 MAGED2 MAGEH1 MAGI2 MAMDC2 MAP3K21 MAP6D1 MARVELD1 MARVELD2 MATCAP1 MATN2 MATN4 MCOLN3 MDFI MDGA1 MEIS2 MEIS3 MEST METRNL METTL24 MEX3A MFAP2 MICAL2 MID1IP1 MINDY4 MKX MLANA MMEL1 MMP13 MMP14 MMP16 MMP17 MMP2 MMP23B MORC4 MORF4L2 MPV17L MPZL1 MRAS MRC2 MRGPRE MRM1 MSI1 MTHFR MXD4 MYO10 MYO16 MYO1B MYO1E MYO6 MYOF NAV1 NAV3 NCALD NCKAP5L NCR1 NDRG4 NECTIN1 NECTIN3 NEFH NEGR1 NELL1 NGF NHSL1 NIBAN2 NID1 NID2 NKD1 NKD2 NLGN2 NMNAT2 NNMT NOTCH4 NOTUM NOVA2 NPAS2 NPDC1 NPY NR1H4 NR4A2 NRIP3 NRK NRP2 NSG1 NSUN7 NUMBL NUPR1 NXPH4 NYNRIN OIT3 OLFM2 OLFM4 OLFML1 OLFML2B OLFML3 OSCAR OSMR OSTC P3H1 P3H3 P3H4 P4HA1 P4HA2 P4HA3 PACSIN1 PAK1 PALLD PAMR1 PAPPA2 PAPSS1 PARD6G PARVA PAWR PCDH17 PCDH20 PCDHAC2 PCDHB11 PCDHB12 PCDHB14 PCDHB15 PCDHB16 PCDHB5 PCDHB8 PCDHGA3 PCDHGB1 PCOLCE PCSK5 PCSK6 PDE9A PDGFC PDGFD PDGFRA PDGFRB PDIA5 PDLIM4 PDZD2 PDZRN4 PEG3 PELI2 PER3 PGBD5 PGM3 PHF11 PHLDB2 PI16 PIEZO2 PITPNM3 PKD1 PKD2 PKN3 PLA2G5 PLAGL1 PLAT PLCE1 PLEKHG1 PLEKHG4 PLOD1 PLOD2 PLPPR2 PLPPR4 PLPPR5 PLS3 PLVAP PLXNA2 PLXNB1 PMEPA1 PNPO POFUT2 POGLUT2 POGLUT3 POSTN PPEF1 PPIC PPP1R15A PPP4R4 PRAF2 PRDM5 PRDX2 PRICKLE1 PRICKLE2 PRLR PRMT8 PRRC1 PRRX2 PRSS35 PRXL2A PTGFRN PTK7 PTN PTPN13 PTPRF PTPRK PTPRS PXDC1 PYCR1 QSOX1 RAB23 RAB39B RAC3 RAI14 RALGDS RANBP3L RASL11A RBM38 RBMS3 RBP4 RCN1 RCN3 RCOR2 REC114 RERG RFLNA RFTN2 RGL1 RHBDL2 RHPN2 RIMS1 RIN2 RND3 RNF112 RNF182 RNF207 ROBO1 ROBO2 ROBO4 ROR2 RPA1 RPS25 S1PR1 S1PR3 S1PR5 SALL1 SALL2 SAMD10 SAMD3 SASH1 SATB2 SCARA3 SCARF2 SCRN1 SDC1 SDC2 SDC3 SDC4 SDK2 SDR9C7 SDSL SEC16B SEC24D SEC31A SELENBP1 SEMA3D SEMA3F SEMA4G SEPTIN10 SERF1A SERF1B SERPINA3 SERPINF1 SERPINH1 SGMS2 SGPP2 SGSM1 SH3BP4 SH3D19 SH3GL2 SH3PXD2A SH3PXD2B SH3RF1 SHANK1 SHC2 SHISAL1 SHOX2 SHROOM2 SKAP1 SKIDA1 SLC13A5 SLC16A4 SLC17A8 SLC1A4 SLC22A3 SLC24A4 SLC2A10 SLC2A13 SLC31A1 SLC35G1 SLC36A2 SLC36A4 SLC37A3 SLC39A1 SLC39A13 SLC39A14 SLC41A2 SLC46A1 SLC46A3 SLC6A13 SLC6A2 SLC9A5 SLCO2A1 SLITRK6 SLPI SMAD1 SMAD6 SMAD9 SMO SMPD3 SNAI2 SNAP91 SNED1 SNRNP25 SNX7 SOCS2 SORCS2 SORD SOST SOX11 SOX4 SOX8 SP6 SP7 SPARC SPATS2 SPATS2L SPHKAP SPOCK1 SPOCK3 SPON2 SPRED1 SPRYD3 SPTB SPTBN2 SQOR SRPRB SRPX SSC5D SSR3 ST6GALNAC4 ST8SIA2 STARD13 STC1 STK36 STON1 STOX2 SULF1 SURF4 SYNGAP1 SYT9 SYTL2 TACSTD2 TANC1 TBX5 TCAF1 TCAF2 TCEAL9 TCF7L1 TDRP TEKT2 TFPI2 TGFBR2 TGM3 THBD THBS2 THBS3 THEMIS TIMP1 TIMP2 TLE2 TLL1 TMCC2 TMEFF1 TMEM119 TMEM132A TMEM132B TMEM184B TMEM200A TMEM215 TMEM263 TMEM35A TMEM39A TMEM45A TMEM59 TMEM98 TMTC2 TNFAIP6 TNN TPSAB1 TPSB2 TRAM1L1 TRAM2 TREM2 TRIB2 TRIL TRIM29 TRIM46 TRMT9B TRNP1 TRO TRPV4 TSHZ3 TSKU TSPAN10 TSPAN18 TSPO2 TTC39A TUB TUBA1A TUBB3 TUBB6 TVP23A TWIST1 TXK TXNRD2 TYRO3 UBTD2 UNC5B UNC5C UROD UST VASH1 VASH2 VASN VCAN VIM VKORC1 VSTM2B VSTM4 VWA5B1 WASF1 WDR19 WDR72 WIF1 WLS WNT2B WNT7B WSCD2 WWC2 XXYLT1 YIPF5 YPEL1 ZBED5 ZBTB7C ZC3H12B ZCCHC14 ZFP57 ZFTA ZNF25 ZNF275 ZNF35 ZNF354C ZNF469 ZNF664-RFLNA ZNF711 ZNF831

Column: mmc6.xlsx-Cluster_1-Unnamed_4; mmc4.xlsx-Cluster_1-Unnamed_4
Genes (897): ABCC10 ACCS ACOT12 ADAM12 ADAM15 ADAMTS10 ADAMTS12 ADAMTS14 ADAMTS15 ADAMTS2 ADAMTS4 ADAMTS5 ADAMTS7 ADAMTS9 ADARB2 ADGRA2 ADGRA3 ADGRD1 ADGRL1 ADGRL2 AFAP1 AGRN ALDH1L2 ALG1 ALG5 ALPL AMIGO3 ANGPTL4 ANKRD6 ANO1 ANO6 ANO7 ANTXR2 APCDD1 APLN APLNR APP ARF4 ARFGAP1 ARFGEF3 ARFIP1 ARFIP2 ARHGAP28 ARHGAP31 ARHGAP32 ARHGAP42 ARHGEF10 ARHGEF19 ARHGEF26 ARHGEF40 ARHGEF5 ARL14EP ARL4D ARL6 ARMCX1 ARMCX2 ARMCX3 ARSA ASPHD2 ATP11A ATP1A1 ATP1B3 ATP8B2 B3GALT6 B3GNT9 B4GALT2 BACE1 BACE2 BAIAP2 BAMBI BCAN BCAR1 BCAT1 BCL2A1 BCL9 BET1 BFSP1 BGLAP BGN BICC1 BMP1 BOC BRAT1 BRDT BSCL2 C11orf24 C1QTNF1 C1QTNF6 C1orf198 C2CD4C C2orf69 C6 C6orf120 CA5B CACNB3 CADM1 CADPS2 CALCR CALU CARMIL1 CASK CAVIN3 CBFB CCDC106 CCDC116 CCDC120 CCDC149 CCDC39 CCDC60 CCDC8 CCDC80 CCN4 CCN5 CCND2 CD109 CD14 CD1D CD276 CD38 CD63 CD81 CDH11 CDH15 CDH2 CDK14 CDK15 CDK5RAP3 CDKN1A CDO1 CDR2L CEMIP CEMIP2 CERCAM CFH CGNL1 CGREF1 CHN1 CHN2 CHPF CHPF2 CHST14 CHST2 CHSY3 CILK1 CLCA2 CLEC11A CLEC14A CLEC6A CLIP2 CLMP CNOT12 COL11A1 COL11A2 COL13A1 COL15A1 COL1A1 COL1A2 COL22A1 COL24A1 COL5A1 COL5A2 COL6A1 COL6A2 COL6A3 COL8A1 COLEC12 COPA COPB1 COPB2 COPG1 COPZ2 CORO2B CPE CPQ CPT1C CPZ CREB3L1 CREB3L2 CREB3L3 CRTAP CRYAA CSDC2 CSRNP3 CSRP2 CTHRC1 CTIF CTNNB1 CTNND1 CTXN1 CUBN CUL7 CYBRD1 CYFIP1 CYP20A1 CYP27B1 DAAM2 DAB2 DACT1 DBN1 DCBLD1 DCBLD2 DCHS1 DCLK1 DDAH2 DDR2 DHX34 DIPK2A DISP1 DLG3 DLG4 DNAH12 DNAJC1 DNM1 DOCK1 DOCK6 DOCK7 DPM3 DPYSL2 DPYSL3 DRD4 DSE DSEL DTX4 DVL3 DYNC1I1 DYRK2 E2F5 ECE2 ECM1 EDIL3 EEF1AKMT3 EFEMP2 EFNA4 EFNB1 EFS EHF ELK3 EMCN EMID1 EMILIN1 EMP1 ENG ENTPD3 EOGT EPB41L1 EPB41L2 EPB41L3 EPHB2 EPHB3 EPHB4 EPHX4 ERP44 ETV5 EVA1B EXT1 FADS3 FAH FAM114A1 FAM149A FAM167A FAM171A1 FAM171A2 FAM171B FAM3C FAM81A FAP FARP1 FARP2 FAT3 FBN1 FBN2 FBXL16 FBXL18 FBXL7 FCGRT FETUB FGD1 FGF11 FGFR2 FGFR3 FIGNL2 FJX1 FKBP10 FKBP11 FKBP14 FKBP7 FKBP9 FLNB FLRT2 FLRT3 FLT4 FLVCR2 FMN1 FMNL3 FN1 FNDC3B FNDC4 FOXO1 FRK FSCN1 FSTL1 FYN FZD3 FZD8 GABRB2 GABRB3 GAL GALNT5 GALNT7 GARNL3 GAS1 GASK1B GGCX GGH GJA1 GLG1 GLI3 GLIS2 GLRB GLT8D1 GMDS GMPPA GNAI1 GNE GNG4 GOLPH3 GOLT1B GORAB GPC6 GPHA2 GPR137 GPR153 GPR156 GPR173 GPR180 GPR34 GPRC5C GPSM1 GPX7 GPX8 GRAMD2A GRAMD2B GRB10 GRIK2 GRIN2D GRIN3B GULP1 GXYLT2 GZMH H1-10 H3C8 HAPLN4 HDGFL3 HECW2 HEG1 HEY1 HHIPL1 HID1 HILPDA HMGN1 HOXB2 HOXB3 HOXB5 HOXD8 HS2ST1 HSD3B7 HSPG2 HTRA3 HYKK IBSP ID3 ID4 IER3IP1 IFFO2 IFITM5 IFT20 IFT56 IKBIP IL13RA1 IL36R IMPDH1 INHA INHBB INSC INVS IRS1 ISLR ITGA10 ITGA11 ITGA9 ITGAV ITGB1 ITM2C JKAMP KAZALD1 KCNAB3 KCNH1 KCNH2 KCNK1 KCNK2 KCNT2 KCTD17 KDELR1 KDELR2 KDELR3 KIAA1549 KIAA1614 KIF7 KIFC3 KIRREL1 KLHL13 L3HYPDH LAMB1 LCA5 LCA5L LCAT LEPROTL1 LGMN LHFPL2 LHFPL6 LHX6 LIFR LIPC LIX1L LMAN1 LMAN1L LNX2 LOX LOXL1 LOXL3 LOXL4 LPAR1 LPAR3 LPAR4 LPP LRATD1 LRFN4 LRP1 LRP5 LRRC3 LRRC41 LRRC58 LRRC59 LRRC75B LRRC8E LURAP1L LUZP1 MACROH2A2 MAGED1 MAGEE1 MAGEH1 MAGI2 MAMDC2 MAP3K12 MAP3K21 MAP4K3 MAP4K4 MAP6D1 MAPKBP1 MARVELD1 MATCAP1 MBOAT1 MCAM MEGF10 MEIS2 MEIS3 MEST METRNL METTL24 MEX3A MEX3B MFAP2 MICAL2 MID2 MINDY4 MMP13 MMP14 MMP16 MMP17 MMP2 MMP23B MON2 MPRIP MPV17L MPZL1 MRC2 MRGPRE MSI1 MTCH1 MTHFR MXD4 MXRA8 MYADM MYDGF MYO10 MYO1B MYO1E MYO6 N4BP3 NAV1 NAV3 NCALD NCAM1 NCKAP5L NDNF NDRG4 NECTIN1 NECTIN3 NFATC4 NHS NHSL1 NIBAN2 NID2 NKD2 NLGN2 NNMT NOSTRIN NOTCH3 NOTCH4 NOVA2 NPAS2 NPDC1 NR2F6 NRP2 NSMF NUMBL NUPR1 NXPH4 NYNRIN OIT3 OLFM1 OLFM2 OLFML2B OLFML3 OMD OSMR OSTC P3H1 P3H3 P3H4 P4HA1 P4HB PACSIN1 PAK1 PAPSS1 PAPSS2 PARD6G PCDH12 PCDH17 PCDH18 PCDHAC2 PCDHB14 PCDHB15 PCDHB16 PCDHB2 PCDHB5 PCDHB8 PCDHGB1 PCDHGC3 PCED1A PCOLCE PCSK5 PCSK6 PDGFC PDGFD PDGFRA PDIA5 PDLIM4 PDZD4 PELI2 PGBD5 PGF PGGHG PGM3 PHC2 PHEX PHLDB2 PI15 PIEZO2 PIGT PIK3R3 PITPNM3 PJA1 PKD1 PKD2 PKN3 PKP4 PLA2G5 PLAGL1 PLCB3 PLCD1 PLCG1 PLD1 PLD2 PLEKHA3 PLEKHG1 PLEKHH1 PLOD1 PLOD2 PLOD3 PLPPR2 PLS3 PLVAP PLXNA1 PLXNA2 PLXNA3 PLXNB1 PLXNB2 PLXND1 PMEPA1 PODNL1 POFUT2 POGLUT2 POGLUT3 PPEF1 PPFIA2 PPIC PPP4R4 PRAF2 PRDM5 PROS1 PRR7 PRRC1 PRSS35 PTGFRN PTH1R PTK7 PTPN13 PTPRF PTPRK PTPRS PXDC1 PYCR1 QPCT QSOX1 QSOX2 RAB39B RAC3 RAI14 RALGDS RAMP3 RANBP3L RAPH1 RASAL2 RBBP9 RBMS3 RBP4 RCAN3 RCN1 RCN2 RCN3 RCOR2 RECK REEP3 RERG RFNG RFTN2 RGL1 RGS3 RHBDL2 RHPN2 RIN2 RND3 RNF152 RNF182 ROBO1 ROBO2 ROR1 ROR2 RSRC1 RUNX2 S1PR2 S1PR3 SALL2 SARDH SASH1 SATB2 SCARA3 SCARF2 SDC1 SDC2 SDC3 SDK2 SEC16B SEC22A SEC24A SEC24D SEC31A SELENOF SELENON SEMA3D SEMA3F SEMA4G SEMA6B SEPTIN2 SERF1A SERF1B SERPINF1 SERPINH1 SEZ6L2 SFXN3 SGMS2 SH3BP4 SH3PXD2B SH3RF1 SHANK1 SHC2 SHOX2 SHROOM2 SIPA1L3 SKI SKIDA1 SLC12A7 SLC13A5 SLC16A4 SLC17A5 SLC22A17 SLC24A4 SLC25A31 SLC2A10 SLC2A13 SLC30A4 SLC31A1 SLC35B2 SLC35E3 SLC35G1 SLC36A2 SLC36A4 SLC37A3 SLC38A10 SLC39A1 SLC39A10 SLC39A13 SLC39A14 SLC41A2 SLC46A1 SLC6A2 SLC7A6 SLC9A5 SLCO2A1 SLIT3 SLITRK2 SLITRK6 SMAD1 SMAD6 SMAD9 SMCO3 SMO SMPD3 SNAI2 SNX33 SNX7 SOCS2 SORBS2 SORCS2 SOX4 SP6 SP7 SPARC SPATA13 SPATS2 SPHKAP SPIN4 SPINDOC SPPL2A SPRED1 SPRED3 SPRYD3 SPTBN2 SRPRB SRPX SRPX2 SSR3 ST6GALNAC4 STK39 STOX2 STX1A SUFU SURF4 SYN1 SYNGAP1 SYTL2 TANC1 TAX1BP3 TBC1D12 TBX18 TBX2 TBX20 TCAF1 TCAF2 TCF7L1 TCF7L2 TDRP TEAD2 TENT5A TERT TET1 TFPI2 TGFBR2 THBD THSD1 TIAM2 TIE1 TIMP1 TJP1 TLCD3A TLE2 TLR3 TM9SF4 TMED9 TMEFF1 TMEM119 TMEM132A TMEM151A TMEM175 TMEM176A TMEM176B TMEM178A TMEM184B TMEM200A TMEM203 TMEM214 TMEM215 TMEM237 TMEM263 TMEM35A TMEM39A TMEM45A TMEM47 TMEM59 TMEM98 TMTC2 TMTC4 TNC TNFRSF19 TP53I13 TRAM2 TRIM3 TRIM32 TRIM46 TRMT9B TRPV4 TSHZ1 TSPAN18 TSPAN2 TSPAN31 TSPAN6 TUBA1A TUBB3 TUBB6 TVP23A TVP23B TWIST1 TXNDC5 TYRO3 UBTD2 UNC13B UNC5B UNC5C UPP1 USP35 UST VASH1 VASH2 VASN VCAN VIM VKORC1 VSTM4 WASF1 WDR19 WIF1 WLS WNT2B WWC2 WWTR1 XXYLT1 XYLT2 YDJC YIPF2 YIPF5 YPEL1 ZBED5 ZBTB7C ZBTB8A ZC3H12B ZC3HAV1L ZC4H2 ZCCHC14 ZFP57 ZFTA ZNF25 ZNF260 ZNF275 ZNF354C ZNF362 ZNF469

Column: mmc6.xlsx-Cluster_4-Unnamed_4; mmc5.xlsx-Cluster_4-Unnamed_4; mmc3.xlsx-Cluster4-Unnamed_4
Genes (682): A2M ABCA6 ABCG2 ACE2 ACSL3 ACTA2 ACTC1 ACVR1 ADAMTS17 ADAMTS3 ADAMTS8 ADAMTSL1 ADAMTSL3 ADCY1 ADGRA1 ADIPOQ AEBP1 AFAP1L2 AGTR2 AK3 AKAP12 AKAP19 ALDH1A3 ALDH3A1 ALG14 ANGPTL1 ANGPTL2 ANKRD29 ANO5 ANPEP ANTXR1 ANXA8L1 AOC3 APBA2 APLP1 APLP2 AQP4 ARCN1 ARHGEF11 ARHGEF25 ARHGEF28 ARL1 ARL5B ARPIN ARPIN-AP3S2 ASAP3 ASB4 ASIC1 ASIC3 ASPN ASXL3 ATP1B2 ATP8B1 AUTS2 B3GLCT B9D1 BAG2 BBS1 BMAL1 BMPR1A BNC2 BRINP1 BRSK1 BTBD3 C1QTNF2 C1QTNF3 CA11 CACHD1 CACNA1C CACNA1G CACNA2D4 CACNG7 CADM4 CAPN6 CARM1 CASQ1 CBX6 CC2D2A CCDC127 CCDC157 CCDC3 CCDC6 CCDC68 CCL11 CCN1 CCN3 CCRL2 CD248 CD34 CD59 CD93 CDC16 CDC50B CDH5 CDON CELSR2 CEND1 CEP295NL CFAP251 CFAP68 CFAP69 CFAP74 CFD CHAD CHADL CHODL CHRD CHST8 CIDEC CILP2 CLCN4 CLDN19 CLEC3B CLIP3 CLSTN2 CNN3 CNNM1 CNRIP1 CNTNAP2 COL10A1 COL12A1 COL14A1 COL16A1 COL18A1 COL27A1 COL28A1 COL3A1 COL4A1 COL4A2 COL5A3 COL6A5 COL6A6 COL8A2 COL9A2 COLGALT2 COXFA4L2 CPED1 CPXM1 CPXM2 CRABP1 CRABP2 CRISPLD1 CRISPLD2 CSPG4 CSRNP2 CTSF CTSV CTTNBP2 CYB5D1 CYB5R2 CYP2E1 CYP2J2 CYS1 DACT3 DARS2 DCAF1 DCC DCN DDAH1 DDIT4 DIP2C DKK3 DLC1 DNAAF9 DNAH1 DNAI2 DNER DNM3 DOC2B DPF3 DPT DPYSL4 EBF2 EBF4 ECHDC2 ECM2 ECRG4 EDN1 EDN3 EDNRA EDNRB EFCC1 EFNA2 EFNA5 EFNB2 EGFL6 EGFR EHD2 ENPEP ENPP3 EPB41L4A EPHA2 EPHA3 EPHA4 EPHB1 EPHB6 EPHX3 EPPIN EPS8L2 ERC1 ETV1 ETV4 EYA4 F3 FAM13C FAM180A FAT4 FBXO28 FEZ1 FGD5 FGF18 FGF6 FGFBP3 FGFRL1 FHOD3 FIBIN FMOD FOXO6 FRAS1 FREM1 FRMD3 FRMD6 FRZB FSTL4 FXN FXYD3 FZD1 FZD2 FZD4 GAB1 GABRA3 GADL1 GALNT16 GAP43 GASK1A GCK GDAP1 GEM GJB5 GJB6 GJC1 GJC3 GLDN GLT8D2 GNAO1 GNB4 GOLM2 GPC3 GPM6B GPR161 GPT2 GREM2 GRIA4 GRIN3A GSC GTF3C1 HACD1 HAPLN1 HBEGF HCAR1 HCN2 HDIP1 HDLBP HELT HERC2 HEYL HMCN1 HOXC6 HOXD10 HOXD9 HR HS3ST3A1 HSPA12A HTRA1 IBTK IFT122 IGF2BP2 IGFBP3 IGFBP6 IGSF10 IGSF9B IL17RD IL1R1 IL6ST INTU ISCA1 ISLR2 ITGA8 ITGB4 ITGBL1 ITIH2 ITIH5 ITM2A JCAD JPH4 KCNA1 KCNA6 KCNAB1 KCNE4 KCNG4 KCNJ13 KCNJ15 KCNJ8 KCNS1 KCP KCTD3 KCTD4 KERA KIAA1755 KIF26B KIRREL3 KLF9 KLK4 KRT19 KRT222 LAMA3 LAMA4 LAMC1 LDLRAD4 LGALS12 LIN7A LMX1B LONRF2 LOXL2 LPIN1 LPIN3 LRCH2 LRIG3 LRP3 LRP6 LRRC10B LRRC15 LRRC17 LRRC42 LRRC49 LRRC4B LRRC55 LRTM1 LRTM2 LSAMP LUM LYPLAL1 MAB21L1 MAGI1 MAOA MAP2 MAP2K6 MAP3K13 MAPK8IP1 MARK3 MAST4 MATN2 MATN4 MBTPS1 MCC MDGA1 MEGF6 MEOX1 METTL21C MEX3D MFAP4 MFAP5 MICOS10-NBL1 MKX MLF1 MMP28 MMRN2 MORC4 MORF4L1 MORF4L2 MORN4 MOXD1 MPZ MPZL2 MRAS MRGPRF MRTFB MTMR11 MTMR2 MTSS2 MYH11 MYLK4 MYO16 MYRFL MYZAP NAALAD2 NAPRT NBL1 NCMAP NDEL1 NDN NDRG3 NELL1 NEO1 NGF NID1 NIM1K NIPAL2 NKD1 NMNAT2 NOX4 NPNT NPR3 NPY NPY1R NR4A2 NRARP NREP NRK NTM NTN1 NTN4 NTNG1 NTRK2 NUDT9 NUP88 OLFML1 OR51E1 OSBPL6 OSR1 OTOG P4HA2 P4HA3 PABPC4 PAIP2 PALLD PAM PAMR1 PAPLN PAPPA2 PAQR8 PARVA PAWR PAX1 PCDH1 PCDH19 PCDH9 PCDHB11 PCDHB12 PCDHGA12 PCDHGA3 PCDHGA8 PCDHGB4 PCDHGB5 PCDHGB6 PCK1 PCOLCE2 PDAP1 PDE9A PDGFRB PDGFRL PDK4 PDPN PDZD2 PDZRN4 PEG3 PEX5L PHC1 PITRM1 PLA2G12B PLAT PLCD4 PLCE1 PLEKHG4 PLLP PLPP3 PLPPR4 PLXDC2 PMP22 PNMA8B POLE3 POLR2B POLR3D PON1 POSTN PPFIA3 PPIL6 PPP2R5B PRELP PRICKLE2 PRIMA1 PRPH PRRG3 PRRX2 PRSS12 PRSS23 PRSS55 PRTG PTHLH PTN PTPRB PTPRT PTX4 PVALB PWWP3B PXDN RAB23 RAB30 RADIL RASD1 REEP1 RELN RET RETN RFLNA RIC1 RIC3 RLIG1 RNF112 RNF122 ROBO4 RSPH9 RSPO4 RTL3 RTL6 S1PR1 SAMD5 SCARA5 SCD SCG3 SCRN1 SCUBE1 SDC4 SDK1 SDR9C7 SEC23A SEL1L3 SEMA3C SEMA4C SEMA5B SEMA6A SERTAD4 SETBP1 SETD7 SFR1 SFRP5 SGCE SGK1 SGTB SH3D19 SH3GL2 SH3PXD2A SHC4 SHISAL1 SHROOM1 SIX2 SLC10A4 SLC10A6 SLC17A8 SLC20A2 SLC30A2 SLC38A4 SLC6A11 SLC6A7 SLC7A10 SLC7A9 SLC9A2 SMAD3 SMAD5 SMCO1 SMOC2 SMOX SMURF2 SNAP91 SNCAIP SNED1 SNORC SOD3 SOX11 SOX6 SOX8 SPATS2L SPMIP3 SPOCK1 SPOCK3 SPON2 SPRN SPTBN1 SSC5D SSPN SSUH2 ST8SIA2 STAC STARD13 STEAP2 STEAP3 STK38L STMN4 STON1 STRA6 STRADB STXBP4 SULF1 SUOX SUSD4 SUSD5 SYT9 TAGLN TAMALIN TASP1 TBX5 TCEAL6 TCEAL8 TCEAL9 TCF12 TCFL5 TDRD3 TEK TEKT2 TENM3 TEX38 TGFB3 THBS2 THBS3 THBS4 THRSP TIMP2 TIPE3 TLCD2 TLL1 TMEM100 TMEM117 TMEM132C TMEM167B TMEM178B TMEM200C TMEM231 TMEM252 TMOD1 TMOD2 TMPRSS2 TNFAIP6 TNFRSF10A TNFSF11 TNMD TNN TNXB TPH1 TPST1 TRAM1L1 TRHR TRIB2 TRIL TRIM2 TRNP1 TRPM6 TSC22D3 TSHZ2 TSHZ3 TTC8 TUBB2B TWSG1 UCMA UCP3 UGGT2 VAT1L VNN1 VSTM2B WFDC1 WNT16 WNT5A WNT5B WNT7B WSCD1 WSCD2 XPNPEP2 ZCCHC24 ZEB1 ZHX3 ZNF180 ZNF266 ZNF334 ZNF35 ZNF354A ZNF410 ZNF423 ZNF454 ZNF507 ZNF521 ZNF609 ZNF664-RFLNA ZNF773

Column: mmc6.xlsx-Cluster_8-Unnamed_4; mmc4.xlsx-Cluster_8-Unnamed_4; mmc3.xlsx-Cluster8-Unnamed_4
Genes (60): ACSM5 ADCY3 ANKRD1 ANO4 ARSB ATCAY ATP6V0D2 BBLN CACNA1I CARD14 CBX7 CCK COL2A1 CPEB2 CSRNP1 CTLA4 CTSK CYP11A1 CYP1A1 CYP2S1 DCSTAMP DUSP4 ELL EVX1 GSG1L HS3ST4 HTR1B KLF2 KLHL32 LIF LLGL2 MIDN MST1R NFATC1 NHSL3 OCSTAMP OSCAR PADI1 PHF1 PKP2 PRAMEF12 PRKCH PTPN5 RASD2 RND1 RRAD SCIN SERPINB8 SGPP2 SIGLEC15 SLC12A5 SLC24A2 SLC4A2 SLC9B2 ST8SIA6 SYN3 SYT6 TM4SF19 TSKU TTC23L

Column: mmc4.xlsx-2mo-2y-Unnamed_4
Caption: MAGMA gene-based score based on empirical min p value (Supplemental Table S2, **Supplemental Table S3**)  Supplemental Table S3Gene-based scores of enriched DEG gene sets for human hip OA GWAS
Genes (1083): A2M ABCA6 ABCC6 ABTB1 ACSBG1 ACSM5 ACSS1 ACTC1 ACTG2 ADAM12 ADAM23 ADAMDEC1 ADAMTS12 ADAMTS15 ADAMTS17 ADAMTS2 ADAMTS3 ADAMTS4 ADAMTS5 ADAMTSL1 ADARB2 ADCY1 ADGRA1 ADGRA2 ADGRA3 ADGRG5 ADGRL1 ADGRL2 ADIPOQ ADRB2 AEBP1 AGAP2 AJUBA AKAIN1 ALDH1A3 ALDH2 ALDOB ALPL AMBN AMIGO3 ANGPTL1 ANGPTL2 ANKRD1 ANKRD29 ANKRD37 ANO1 ANO7 ANTXR1 AOC3 APBA2 APCDD1 APLN APLNR APLP1 APP AQP9 ARHGAP28 ARHGAP42 ARHGAP9 ARHGEF10 ARHGEF25 ARHGEF26 ARHGEF40 ARID5A ARL6 ARMCX1 ARMCX2 ARSJ ASAH2 ASAP3 ASIC3 ASPHD2 ASPN ASXL3 ATOSB ATP8B1 AWAT1 B3GLCT B3GNT9 BACE1 BACE2 BAHD1 BAIAP3 BAMBI BCAN BCAT1 BCL11B BEST1 BET1 BGLAP BGN BICC1 BLMH BMP15 BMP5 BMX BOC BPGM BRINP1 BRINP3 BRSK1 BTBD3 C11orf87 C16orf89 C1QTNF1 C1QTNF3 C1QTNF6 C2 C6 CACHD1 CACNA1C CACNA1G CACNA1I CACNG7 CALU CAMK4 CAPN6 CARD14 CARNS1 CASK CAVIN3 CBX6 CBX7 CCDC148 CCDC149 CCDC157 CCDC3 CCDC60 CCDC68 CCDC8 CCDC80 CCK CCL5 CCN3 CCN5 CCNO CCR6 CD101 CD2 CD22 CD248 CD276 CD28 CD300LB CD34 CD3D CD3E CD3G CD4 CD40LG CD5 CD6 CD8A CD8B CDC42BPA CDC50B CDCP1 CDH11 CDH12 CDH2 CDH20 CDH6 CDK14 CDK15 CDK18 CDO1 CDS1 CEACAM16 CENPX CEP112 CERCAM CES5A CFAP251 CFAP69 CFAP74 CGNL1 CHADL CHIA CHN1 CHN2 CHPF CHRD CHST14 CHST8 CHSY3 CIBAR1 CIITA CILP2 CLEC11A CLEC14A CLEC7A CLIP3 CLMP CLOCK CLSTN2 CLXN CNN3 CNNM1 COL10A1 COL11A1 COL12A1 COL14A1 COL15A1 COL16A1 COL18A1 COL1A1 COL24A1 COL26A1 COL27A1 COL28A1 COL3A1 COL4A1 COL4A2 COL5A1 COL5A2 COL5A3 COL6A1 COL6A2 COL6A3 COL6A5 COL6A6 COL8A1 COL8A2 COL9A2 COPB2 CORO2B COXFA4L2 COXFA4L3 CPEB2 CPN1 CPN2 CPNE2 CPNE7 CPQ CPT1C CPXM1 CPXM2 CPZ CR2 CRABP1 CRABP2 CREB5 CRISPLD1 CRISPLD2 CSF3R CSPG4 CSRNP1 CSRP2 CSTA CTHRC1 CTIF CTLA4 CTSV CTSW CTTNBP2 CTXN1 CXCL13 CXCR3 CXCR5 CXCR6 CYB5R2 CYBRD1 CYP11A1 CYP1A1 CYP26A1 CYP2E1 CYP2J2 DAAM2 DAB2 DACT1 DACT3 DBN1 DCHS1 DCLK1 DCN DDAH2 DDR2 DEDD2 DENND3 DERL3 DHRS11 DKK3 DLG3 DNAAF9 DNAH1 DNASE2B DNER DNM1 DNM3 DOCK3 DOCK4 DPYSL2 DPYSL3 DPYSL4 DSEL DUOXA1 DYNC1I1 EBF4 ECE2 ECM1 ECM2 ECRG4 EDIL3 EDN3 EDNRA EFCC1 EFNA2 EFNA4 EFNA5 EFS EGFR EHF ELF3 ELK3 EMCN EMID1 EML5 EMP1 EMP2 ENPEP ENPP3 EOGT EOMES EPB41 EPB41L1 EPB41L3 EPB41L4A EPCAM EPHA3 EPHA4 EPHB2 EPHB3 EPHB4 EPHX3 EPHX4 EPPIN EPYC ETV1 ETV4 ETV5 EVX1 EYA2 EYA4 FAAH FABP5 FAM114A1 FAM124B FAM149A FAM167A FAM171A2 FAM171B FAM174B FAM180A FAM229A FAM241B FAM3C FAM81A FAP FASLG FAT3 FAT4 FBN1 FBN2 FBP1 FBXL7 FCER1A FCER2 FCGRT FCMR FCRL5 FETUB FFAR1 FGF11 FGF18 FGF23 FGFBP3 FGFR2 FIBIN FKBP10 FKBP14 FKBP7 FLNB FLRT2 FLRT3 FMOD FN1 FNDC3B FNDC4 FOXF2 FOXP3 FPR1 FRAS1 FREM1 FRMD3 FRZB FSCN1 FSTL1 FSTL4 FUT1 FZD2 FZD3 FZD8 GAB1 GABRA3 GABRB3 GABRG2 GALNT1 GALNT18 GALNT5 GALR2 GARIN3 GASK1A GATA2 GATA3 GCNT4 GDF15 GDF3 GGT1 GIMAP1-GIMAP5 GIMAP4 GIMAP7 GJA1 GJC1 GLDN GLI3 GLIS2 GLRX5 GLT8D2 GNAI1 GNAL GNG4 GOLM2 GORAB GPC3 GPC6 GPHA2 GPM6B GPNMB GPR132 GPR153 GPR161 GPR173 GPR174 GPR183 GPR39 GPR45 GPR50 GPR55 GPX7 GRB10 GREM2 GRIN2C GRIN2D GRIN3A GRINA GSC GSTA3 GULP1 GXYLT2 GYS2 GZMH GZMK HACD1 HAND2 HAPLN1 HCAR1 HCST HDGFL3 HEATR9 HECW2 HEPACAM2 HLA-A HLA-DMB HLA-DOA HLA-DOB HMCN1 HOXD10 HOXD9 HS3ST3A1 HSF4 HSPA12A HSPG2 HTATIP2 HTRA1 HTRA3 ICOSLG IFIT1 IFT122 IGF1 IGF2 IGF2BP2 IGFBP3 IGSF10 IKBIP IKZF4 IL18R1 IL1R1 IL20RB IL2RB IL6ST ILDR1 INHA INSC INSYN2B IRS1 ISLR ISLR2 ISM1 ITGA1 ITGA11 ITGA9 ITGBL1 ITK ITM2A IZUMO1R JCHAIN JPH4 KAZALD1 KCNA6 KCNAB1 KCNH1 KCNJ15 KCNJ3 KCNS1 KCTD17 KCTD4 KERA KIAA0513 KIAA1549 KIAA1755 KIF7 KLF2 KLHL13 KLHL32 KLK4 KRT222 L1CAM LAMA3 LAMA4 LAMB1 LAMC1 LAX1 LCA5L LCK LHFPL2 LHX6 LIN7A LIPC LIX1L LMAN1 LMX1B LONRF2 LOX LOXL1 LOXL2 LPAR1 LPAR4 LPIN3 LPP LRAT LRATD1 LRCH2 LRIG3 LRP1 LRP3 LRP5 LRP6 LRRC15 LRRC17 LRRC3 LRRC47 LRRC49 LRRC4B LRRC55 LRRC58 LRRC75B LTB LUM LURAP1L LYZ MAB21L1 MAB21L2 MAGED1 MAGEH1 MAMDC2 MAOA MAP2 MAP3K12 MAP3K14 MAP3K21 MAP3K9 MAP6D1 MAPK11 MAPK13 MAPK8IP1 MATN2 MATN4 MDGA1 MEGF6 MEIS2 MEST MEX3B MFAP2 MFAP4 MFAP5 MICAL2 MICOS10-NBL1 MID1IP1 MID2 MIDN MKX MLPH MMEL1 MMP11 MMP14 MMP17 MMP2 MMP23B MMP28 MMRN2 MNT MOCOS MORC4 MPZL1 MPZL3 MRAS MRGPRX3 MRM1 MROH1 MTHFR MTMR11 MTSS2 MXRA8 MYH3 MYO16 MYO1H MYO3B MYO5B N4BP3 NAALAD2 NADK2 NALF2 NAV3 NBEAL2 NBL1 NCALD NCR1 NDN NECTIN3 NEFH NEGR1 NELL1 NEO1 NEURL3 NF1 NFATC4 NFKB2 NHERF4 NID1 NID2 NKD1 NKD2 NMB NNMT NOTCH3 NOX4 NPAS2 NPDC1 NPNT NPR3 NPY NR1H4 NREP NRK NSG1 NTM NTNG1 NTRK2 NUMBL NXPE3 NXPH4 NYNRIN OGN OIT3 OLFM2 OLFM4 OLFML1 OLFML2A OLFML3 OMD OR51E1 OSBPL3 OSR1 P2RY10 P3H1 P3H3 P3H4 P4HA1 P4HA2 P4HA3 PADI1 PADI4 PAK1 PALLD PAM PAMR1 PAPPA2 PARP4 PARVA PAWR PCDH1 PCDH12 PCDH20 PCDH9 PCDHAC2 PCDHB11 PCDHB12 PCDHB14 PCDHB15 PCDHB16 PCDHB5 PCDHB8 PCDHGA11 PCDHGA3 PCDHGB1 PCED1B PCOLCE PCSK5 PDGFD PDGFRB PDGFRL PDK4 PDLIM4 PDPN PDXK PDZD2 PDZRN4 PEG3 PER2 PER3 PGLYRP2 PHF1 PHLDB2 PI16 PIEZO2 PIGC PKD1 PKD2 PKP2 PKP3 PLA2G2D PLA2G5 PLAGL1 PLAT PLBD1 PLCE1 PLCXD2 PLEKHG4 PLEKHM1 PLOD1 PLOD2 PLPPR4 PLPPR5 PLS3 PLXDC2 PLXNA2 PMEPA1 PNMA8B PNPLA7 POFUT2 POGLUT2 POGLUT3 POLK POSTN PPIC PPIL6 PPP1R15A PPP1R3D PRAF2 PRAMEF12 PRF1 PRICKLE2 PRKCZ PRMT8 PRPH PRR16 PRR32 PRRG3 PRRX2 PRSS23 PRSS35 PRTG PRXL2A PSD3 PTGFRN PTN PTPN13 PTPN5 PTPRB PTPRF PTPRK PWWP3B PXDN PXN PYCR1 QPCT QSOX1 RAB20 RAB23 RASAL2 RASD2 RAVER2 RBP4 RCN1 RCN3 REC114 RFLNA RGL1 RGS3 RHBDF2 RHOF RIMKLA RIMS1 RIN2 RNASE4 RND1 RNF112 RNF182 RNF207 ROBO1 ROBO4 ROGDI ROR1 ROR2 RPL30 RPL37A RPLP2 RPS15 RPS20 RPS25 RPS5 RRAD RTN1 RTN4R S1PR1 S1PR4 S1PR5 SAMD10 SAMD3 SAMD5 SASH1 SCARA3 SCARF2 SCD SCEL SCG3 SCRG1 SCRN1 SDC2 SDC3 SDK1 SDK2 SDR9C7 SDSL SELENBP1 SEMA3B SEMA3D SEMA3G SEMA4F SERF1A SERF1B SERP2 SERPINF1 SERPING1 SERPINH1 SERTAD4 SESTD1 SET SETBP1 SFXN5 SGCE SGPP2 SH2D1A SH2D2A SH3D19 SH3GL2 SH3PXD2A SH3PXD2B SHANK1 SHISAL1 SHOX2 SHROOM1 SIDT1 SIRPB1 SKAP1 SLC10A4 SLC10A6 SLC12A1 SLC12A5 SLC13A5 SLC16A4 SLC17A8 SLC18A2 SLC1A4 SLC20A1 SLC22A8 SLC24A2 SLC25A31 SLC2A10 SLC2A6 SLC35G1 SLC35G2 SLC36A4 SLC39A4 SLC41A2 SLC6A17 SLC6A7 SLCO2A1 SLITRK2 SLPI SMAD5 SMCO3 SMO SMOC2 SMOX SNAI2 SNAP91 SNCAIP SNED1 SOD3 SORCS2 SOX11 SOX8 SPARC SPATS2L SPHKAP SPIN4 SPINT2 SPOCK1 SPON2 SPPL2A SPRN SREBF2 SRPX SSC5D ST14 ST8SIA2 STAG3 STEAP2 STMN4 STOM STON1 STOX2 STYK1 SULF1 SURF4 SUSD5 SYN1 SYN2 SYN3 SYTL2 SYTL3 TAC1 TACSTD2 TBC1D10C TBC1D12 TBX18 TBX20 TBX21 TBX5 TCAF1 TCEAL6 TCEAL8 TCEAL9 TCF12 TCF7L1 TDRP TEKT2 TENM3 TET1 TEX11 THBS2 THBS3 THEMIS THSD7A TIMP1 TIMP2 TIPE3 TJP1 TLCD3A TLL1 TLR3 TMEFF1 TMEM119 TMEM132A TMEM132B TMEM178A TMEM200A TMEM200C TMEM215 TMEM35A TMEM44 TMEM45A TMEM47 TMEM50B TMTC2 TNFRSF8 TNFSF13B TNMD TNN TNR TOX TRAM1L1 TRARG1 TREM2 TRHR TRIL TRIM2 TRIM29 TRIM3 TRO TRPM2 TRPM6 TSC22D4 TSPAN10 TSPAN18 TTLL11 TUB TUBA1A TUBB3 TVP23A TXK TYRO3 UBTD2 UBXN10 UCHL1 UGGT2 UTRN VASH1 VAT1L VCAN VIM VSTM2B VWA5B1 WDR19 WIF1 WLS WNT16 WNT5A WNT5B WNT7B WSCD2 WWTR1 XDH YIPF5 YPEL3 ZAP70 ZBTB32 ZBTB42 ZBTB7C ZBTB8A ZC3H12D ZC4H2 ZDHHC18 ZFHX3 ZFHX4 ZFP37 ZFP57 ZFTA ZNF25 ZNF260 ZNF266 ZNF35 ZNF354A ZNF354C ZNF449 ZNF518B ZNF521 ZNF569 ZNF664-RFLNA ZNF710 ZNF711 ZNF831
